Paper: PMC2588618
Gene lists read by software from the paper's tables and supplementary files (Rummagene). Names were converted to human gene symbols, whatever the organism studied; row order is not kept.

Column: 1756-0500-1-100-S2.txt--Gene_Symbol
Caption: Statistically significant changes in the HEK**2**  Additional File 2An ascii tab-delimited text file containing the logarithmic base-two fold-change, p-value, and primary annotation for the entire set of probes revealing statistically significant changes in gene expression (p < 0.01)  Click here for file
Genes (702): IQGAP1, TMX2, UTS2R, YIPF3, ZFP91, KLHDC3, RABL6, RIOK3, SPPL2B, PSMD3, CAPN1, SNAI3, CPNE1, SEMA5B, ZDHHC22, ZNF141, NPW, XCR1, PMEPA1, HMGA2, FIP1L1, SPI1, LAPTM4B, TPM4, NEFM, TP53, PSG6, C6orf47, IFITM1, TNFRSF12A, ADISSP, NKX1-2, ATP5ME, NSA2, TMEM70, SELENOW, NARF, ZNF431, CST3, G6PC3, CLPTM1, RBM38, FGF1, GNAO1, TMUB1, OR52E6, MBD2, NAA35, FLNA, CCR10, GDF6, IFT122, CHRNB4, SLC39A6, PPP2R5B, MUTYH, GSX1, TOMM20, DNPEP, CKB, NOC2L, ZBTB35, CDCA7, OSBPL1A, NPB, SLC36A2, STK40, NGLY1, CD151, CNOT10, ARPC3, SLC1A7, ZNF652, OTOS, NUP85, RARA, MAFB, CFAP97, APH1B, PTMS, CLEC4G, CENPM, TMEM47, AQP5, OTUD3, POFUT4, RUVBL1, FKBP1A, MSX1, LMBRD1, PCDHGC5, CAMK2G, TTC3, SRRM2, GINM1, IRAK1, REEP2, HMGN4, VPS18, TRPC4AP, ATP8B3, HOXB1, XRN1, TMEM61, CCNF, NUCLEOLIN, CTBP1, ZHX2, IRS4, GUK1, CYB561, RASEF, KRT6B, HEY1, IFITM3, FUT9, DNHD1, ATXN7L2, NXPH3, RTRAF, GPX4, UNC13B, PRX, BST2, DKKL1, ATG12, UCK2, HIRIP3, LRRC56, SLC39A3, NPBWR1, COX8C, FGD2, NFU1, LPAR5, SPRED3, CACYBP, BARX1, PPIL1, ZYX, TMEM147, OR10H1, TUBB3, NAV1, TDRD10, USP2, EEF2, BMF, ALG3, PIGF, TSGA13, TMEM131L, PLS1, CHST4, CANX, KRT84, LARP1, C5orf15, LMX1B, DEGS2, ATP2A3, ARPC4, CDK4, SAMSN1, PNPLA1, TBCC, SP2, PGS1, KDELR1, CNOT11, LCE3C, LYVE1, NXNL1, METRN, TMC8, SLC5A4, UPK3B, TFE3, OLIG1, PLTP, TUBA4A, INSIG1, LCE4A, PRSS27, CCDC33, SAMD1, KLHDC4, GPR27, FAM53B, ETFB, FASN, POLE, MFN2, FBXL8, SLC23A3, YBX2, OCRL, HMG20A, ZFP64, COX6A2, ISL1, SLC50A1, HLA-C, RPUSD1, PSPH, OTOF, IRX6, SEL1L, PRDX2, PRLHR, GMEB2, RWDD3, ACTR2, GNA14, RARS1, FBXW11, PPP1CA, SLC25A23, DNM2, SPRR1A, LY6E, FOSL1, FOXC1, HGFAC, SLC66A1, TLE5, TPD52L2, TPT1, YEATS4, IFNGR2, UQCR11, LLGL1, APOD, PSEN2, SCML4, AP2S1, PPDPF, SLC1A6, ATP1B3, PTK2B, SELENOM, PFN1, RAP1GDS1, TRIM69, RAB1B, IRGC, FCGBP, TWF2, LCN12, GNA15, MAP4, R3HDM4, DAZAP1, ZNF358, EPN1, KAZALD1, ANP32D, MFAP2, CCDC88A, BSG, TIMP1, SIRT6, TMEM38A, YWHAG, SLC27A1, ARHGAP33, WNT11, SGTA, SYMPK, ZNF426, OXR1, VMP1, ZNF835, DYRK1B, EIF5A, CLEC14A, GPR37L1, CERT1, PUM2, KIFC2, ZFPM1, CDK5, UFM1, MIS18BP1, ERCC4, SP6, KEL, DCAF13, TEX10, PTPA, MRPL37, SPATA25, GNL3, UQCRH, APOC4, CENPK, ARPC1A, MPDU1, C5AR2, GARIN5B, TAGLN2, SMARCB1, UTP3, GZMM, ADRA2C, ALKBH7, MOSPD3, ZNF691, NUTF2, LMTK1, VAT1, LAMC1, ACTB, SMARCA5, PLPPR2, WDR47, SNRNP27, SMOX, APOBEC3C, DLK2, NAAA, QRFPR, QKI, IL11RA, MAPK3, CPNE3, IL27, FOXG1, IL27RA, MED18, TXNIP, TPP1, SERBP1, MRPL2, KRTAP21-1, KAT7, GPR35, DCK, IFITM2, RAB5IF, TJP1, DNAJB13, CD300LF, CDC42, OR2J2, APOBEC3B, TRIM33, RPL36AL, USP18, ASB18, SLC22A12, HMGA1, MRFAP1L1, CTDSPL2, GLRA2, SLC1A3, HAMP, LGALS3BP, RNF2, FASTK, LSM3, ITGA5, ATAD2, PALLD, FBRS, PRODH, FGFR3, STXBP1, FSTL1, MSI2, TERF1, EFTUD2, IGSF9B, RSPH14, CLDN14, GSX2, ARPC1B, MBNL2, HEATR1, DNAJA1, NUP88, TRIM15, PCDH12, SUMO3, HACD2, ZNF579, CASP7, SMCR8, FDPS, GNAQ, NIPSNAP3A, TCF4, CELF2, MRPL11, CDK5RAP2, AHNAK2, DPP8, PRXL2B, PRDM6, NPM1, CRAT, TIRAP, NUDT10, PPP2R5C, VPS4A, MDK, NONO, AMZ2, THOC2, RPS8, GCH1, WDR97, RNF126, TCEA2, CD209, TCAIM, MTPAP, MIF4GD, TPRN, P4HA3, EEF1G, PRICKLE4, GRK2, SPRR2B, FOSB, KPNB1, TMBIM6, RIMKLB, ACTA2, GANAB, SLC16A8, TFAP4, SRM, FAAP100, ERI3, LYPLA2, SLC2A14, RNF167, OR6B3, NEUROG1, MT1G, XIRP1, CCDC12, ATP6V1F, CS, DTX3, ARPC5, SFPQ, GNG12, CCT6A, RBBP8NL, GTF2B, CYB5B, TNNI2, HYDIN, LDB1, CCP110, CPOX, LYZL1, ZNF578, MRPL1, ARHGAP22, MYO10, USF1, NCOA4, PMP22, PIGQ, SBF1, BLTP2, MLF2, ASIP, SSBP3, CMTM7, CFL1, CYBA, FOXL2, SLC29A1, SYNJ2BP, MACROH2A2, PRRC2A, TPM3, AP3M2, CRABP2, TGFBR3, CABIN1, PNPLA5, RBBP4, UBE2G1, PYCARD, BEX4, CRIPT, AHNAK, PNCK, RXFP4, RNPEPL1, ASB1, RBL2, ARRB2, UCK1, HOXB3, SMARCC1, ATP8B2, PTP4A1, SLC37A1, SERPINF1, RPP30, KHSRP, WDR6, ELL, TSN, ATPAF2, PNN, ITGAM, TSPAN3, C2, HIC2, TJP3, RAB6A, ITGA10, SDHB, CBX6, UROS, DMRTC2, GABARAPL1, TRIT1, TNFRSF13C, PPP2R1A, TEAD3, RHOA, ZNF385A, KLK8, SHISA5, TMEM184C, ZSCAN10, GTF3C6, MTA2, SPATA31E1, ELAVL1, SEMA6C, TXNDC12, SCT, MAPK13, CCND1, ABHD12, ZNF428, WDR33, CST4, CAPZA2, C2CD4C, CDH15, SLC25A10, TARBP2, POLL, PTGIR, TCERG1L, FZD8, CRYBG2, MGAT5B, SOX8, MTPN, TREX2, YWHAZ, CASP9, COPS6, LRTM2, CDC20, BIN3, C22orf23, CAST, SLC36A1, CMA1, HOMER1, CA2, THYN1, CDK5RAP3, NUP42, DYM, ALKBH3, TRA2B, DDX5, PNISR, MARVELD1, PIP5K1A, PTPN11, ACTC1, RBPJ, SMCO4, NPTX1, MAZ, HECTD1, ZNF227, NAP1L4, CEACAM3, PPT2, RAB11FIP1, CHCHD7, BUB3, REEP3, C10orf105, DERL1, CHRD, ELOVL1, HIP1R, ATCAY, TRIM31, CABYR, SLC43A1, TAX1BP1, RASSF5, DTX2, HACD3, IL20, PA2G4, BANF1, LRRC3, KCTD13, STEAP3, EGLN3, PSMF1, MIER1, WDR81, UCP2, ABO, P4HB, CLDN9, CARM1, CERS5, PEAK3, RALGAPA1, ARF5, ZNF596, SMR3A, WNT7A, TINCR, LAPTM4A, MAP3K10, MAPK8IP2, RPS14, STX4, ASS1, SPARC, KCNQ4, SEC63, ABHD17A, NDUFS2, RUNX1T1, GNB4, SCARF2, PLK1, LITAF, COQ8B, ZNF253, KRIT1, BCKDHB, GOLPH3, SIGMAR1, MARCKS, TMEM80, AMELY, ZG16, DEFA3, GSTO2, PGAM4, WDR3, SLC25A14, LHFPL5, CDK18, GPAA1, ENPP7, ARMC7, HMGN2, STMN3, GNPTAB, RNF138, HEYL, KLHDC7B, EFHD1, GNG13, ZNF581, IL18BP, PSMC1, TYSND1, FGF8, G6PD, NAXE, RHOC, TTC33, IPO5, SLC25A24, TUBB2B, ATP5F1B, CA1, LCE3B, RTN4RL1, BICD2, VAMP1, PLEKHO1, HCRT, CYP8B1, UPK2, GRB2, PPIL4

Column: 1756-0500-1-100-S4.txt--Gene_Symbol
Caption: (or 79%) are also found to be EBER2-L2 targets (Venn-Diagrams, Figure 3A; Additional File **4**)  Additional File 4The joint target gene set in above format  Click here for file
Genes (544): ENPP7, RAB11FIP1, CD209, PTK2B, HECTD1, ABO, WDR97, SLC36A1, TERF1, TWF2, RBM38, TRIM31, MAPK8IP2, BEX4, NUP88, SAMSN1, STEAP3, ZNF578, TSPAN3, ELAVL1, PPP2R5C, ASB1, YEATS4, TPP1, GARIN5B, TPM4, MACROH2A2, NXNL1, ELL, WDR33, ZNF596, MAP4, LITAF, BSG, GNPTAB, FZD8, DNM2, MGAT5B, TXNIP, KAZALD1, CRAT, ANP32D, CLEC14A, CS, TTC3, CMTM7, RBPJ, OTOS, TCEA2, HIC2, OSBPL1A, LYVE1, LY6E, XIRP1, SPATA25, KEL, CA2, DYRK1B, ZHX2, STXBP1, CCP110, LCE3C, PRX, NAXE, IL11RA, CERS5, GDF6, SYNJ2BP, SLC66A1, RAB5IF, FGD2, MRPL11, UPK2, CANX, USF1, LYZL1, PRDX2, CKB, LAPTM4A, PRODH, LPAR5, CDK4, ASIP, PTP4A1, SLC2A14, FAAP100, DERL1, NUP85, SLC29A1, MIER1, SUMO3, DYM, TRIM15, LRRC3, HMGN4, RIOK3, IFITM3, ATCAY, ASS1, MPDU1, DCK, SYMPK, NOC2L, SLC5A4, INSIG1, SPATA31E1, ATP5F1B, TFAP4, SPPL2B, GSX2, GOLPH3, UBE2G1, CFAP97, MOSPD3, TPT1, TBCC, NPW, SEMA6C, SRRM2, ZNF253, CRYBG2, SLC1A6, SCML4, CAST, TUBB2B, PIGQ, FOSL1, USP2, CRABP2, SEMA5B, PUM2, LAMC1, ZNF428, TTC33, NONO, CLDN9, ZNF581, RUVBL1, IFT122, TMEM147, LDB1, APOBEC3B, SLC27A1, CEACAM3, CLEC4G, GNAO1, KLHDC4, GLRA2, PLK1, KLHDC3, MUTYH, RABL6, IGSF9B, THOC2, YIPF3, C2CD4C, FOXL2, TARBP2, MDK, ZNF835, C2, TMC8, CLPTM1, VAMP1, QRFPR, ACTC1, GPR35, FKBP1A, ADISSP, MRFAP1L1, ARRB2, GINM1, DEFA3, TXNDC12, REEP2, NAP1L4, TJP3, NUTF2, SELENOM, TMUB1, SNRNP27, PCDH12, IPO5, BUB3, TREX2, TRPC4AP, CAPZA2, TIMP1, SSBP3, CDC42, GABARAPL1, RPS8, TMEM47, ITGA10, SLC22A12, NIPSNAP3A, CST4, KPNB1, UTS2R, FLNA, RPS14, MFAP2, BANF1, RXFP4, MLF2, FOXG1, STMN3, PTMS, ETFB, ZNF141, ASB18, PNCK, MIF4GD, BMF, C5AR2, TNNI2, SLC16A8, SLC36A2, SGTA, MTPN, ATP6V1F, ZNF431, TP53, APH1B, SOX8, DEGS2, NUCLEOLIN, ABHD12, FCGBP, CCDC33, CHST4, APOBEC3C, TNFRSF13C, SLC50A1, CDCA7, ITGAM, TPD52L2, PLTP, BST2, MRPL37, TSN, PPIL4, SPI1, CD300LF, SLC1A7, CDH15, SMCO4, IRGC, LMBRD1, CPNE3, CDK5, SIRT6, VMP1, TCAIM, LMTK1, AP2S1, HYDIN, RSPH14, RBL2, LRTM2, CTDSPL2, CHRD, RTN4RL1, ZDHHC22, ZNF385A, PYCARD, PRLHR, UQCR11, BARX1, KDELR1, GUK1, DKKL1, ZFP91, DNPEP, XCR1, SLC23A3, KRT6B, EIF5A, TSGA13, IL18BP, EFTUD2, OXR1, AHNAK2, RARA, CCNF, CDK5RAP3, ELOVL1, LCN12, FASN, KHSRP, SP6, PEAK3, HMG20A, RHOA, POFUT4, TAX1BP1, TMEM80, HGFAC, TNFRSF12A, STK40, DTX2, NUP42, COX6A2, LHFPL5, ALG3, TLE5, MT1G, SHISA5, NEUROG1, SMARCC1, PMP22, NCOA4, HEYL, RAB6A, SCT, ZG16, PFN1, LYPLA2, AHNAK, ZYX, YWHAZ, IQGAP1, CASP7, PMEPA1, ATP8B2, WDR81, CNOT11, CTBP1, MARCKS, DNAJB13, EEF1G, NPBWR1, FDPS, TMEM61, P4HA3, CFL1, HIRIP3, VPS18, KRT84, TYSND1, NAAA, KAT7, RHOC, IL20, ZNF579, P4HB, NXPH3, CCDC12, GNAQ, BLTP2, RASEF, CENPM, ATP8B3, PIP5K1A, FGF8, PPIL1, LCE3B, CDC20, RNF167, CD151, SLC43A1, ALKBH7, LMX1B, PPT2, ZNF426, KCNQ4, C10orf105, FBXL8, DLK2, ARMC7, UROS, IFNGR2, FGF1, FBRS, POLE, ARPC1B, GSX1, SFPQ, NPM1, PLPPR2, POLL, GANAB, CARM1, SAMD1, TMBIM6, SLC39A6, ATAD2, HMGN2, TDRD10, RALGAPA1, CYB5B, VAT1, DAZAP1, SMCR8, GRK2, IRX6, FAM53B, METRN, ARHGAP33, MED18, SLC39A3, GPX4, MAPK3, HMGA1, MAZ, PRRC2A, CYBA, SRM, MTA2, LRRC56, COQ8B, PPP1CA, ATPAF2, HCRT, SPARC, ATXN7L2, BIN3, MRPL2, KLHDC7B, PA2G4, FASTK, ARPC5, CCND1, RAB1B, PALLD, ITGA5, TAGLN2, HLA-C, G6PD, PGAM4, ZSCAN10, SDHB, RBBP4, CST3, PNPLA1, RPP30, GNG12, ACTR2, ATP1B3, ATP2A3, CPNE1, CDK18, HEATR1, SIGMAR1, CLDN14, PSMC1, ARHGAP22, OR52E6, CAPN1, GNG13, IL27, GPAA1, ERI3, MYO10, KRIT1, RAP1GDS1, HIP1R, AQP5, GNA15, DMRTC2, CPOX, RNF126, OR2J2, SERBP1, CABYR, CASP9, GPR37L1, OR10H1, HACD3, EGLN3, TCERG1L, FOSB, PPDPF, CCR10, RPUSD1, TOMM20, RNF2, COX8C, LGALS3BP, PSMD3, TFE3, ZFPM1, GPR27, C5orf15, RWDD3, ZNF358, NEFM, DNAJA1, COPS6, IRS4, CMA1, TJP1, CHRNB4, TRIM69, SNAI3, THYN1, DTX3, RNF138, ABHD17A, UFM1, HOXB1, HAMP, IL27RA, NARF, PLS1, GZMM, C6orf47, PLEKHO1, GCH1, PSEN2, PRSS27, MAPK13, SMOX, TPM3, XRN1, KIFC2, TMX2, ZNF691, LAPTM4B, SCARF2, NAV1, ARF5, LCE4A, SMR3A, HMGA2, SEL1L, EPN1, FSTL1, G6PC3, UPK3B, AMELY, GMEB2, SLC25A10, HOXB3, OTOF, GNB4, CABIN1, APOC4, SPRR2B, CYB561, PCDHGC5, ARPC3, TMEM38A, IRAK1

Column: 1756-0500-1-100-S5.txt--Gene_Symbol
Caption: multiple testing correction. The joint EBER2/EBER2-L2 target gene set is statistically significantly (p < 0.0**5**)  Additional File 5EBER2 targets from the "cytoskeletal regulation by rho GTPases" pathway  Click here for file
Genes (10): ARPC5, RHOA, ARPC3, TUBB2B, PFN1, RHOC, ARHGAP33, CFL1, CDC42, ARPC1B
